Paper: PMC12350334
Source: Rummagene, which extracts columns of genes from supplementary tables. Genes are given as human symbols even where the study used another organism, and not in the table's order.

Column: fphar-16-1564783.nxml-TABLE_1-Gene_name
Genes (5): ACSL4, FTH1, GPX4, SLC3A2, SLC7A11
